Paper: PMC6407259
Gene lists read by software from the paper's tables and supplementary files (Rummagene). Names were converted to human gene symbols, whatever the organism studied; row order is not kept.

Column: 12864_2019_5552_MOESM2_ESM.xlsx-Table_S1-Unnamed_8
Caption: A total of 1758 CNVs, on the placed chromosomes (chr1–**2**)  Table S1. CNVRs identified in this study and overlapping with QTL, OMIA, and CNVRs in previous studies. Table S2. Gene Ontology terms generated by PANTHER analysis. Table S3. Results of GWAS between CNVRs and 41 phenotypes of interest in 39 Holstein cattle. Table S4. Characterizes for significant CNVs associated to Holstein phenotypes. (XLSX 395 kb)
Genes (197): GPLD1 SRY ASB3 CLDN12 FHIT UNC13C LUZP2 KIR2DS1 ASIC2 ASCC3 TAP2 PHKA1 GRM7 RABEP1 CCSER1 PPP1R14C RELN USH2A MATN2 GRIA1 NXF3 SP4 DNAJC13 NFIC MEGF9 CFH PLCB1 COL17A1 GTPBP10 SVOPL SIGLECL1 STXBP5L ABCA6 MANBA OR12D3 PCMTD2 MAN1C1 LRP11 SLC26A5 PAK3 SVEP1 GIMAP5 ARHGEF11 SHCBP1 MAGEB4 ELAPOR2 OR9A4 UBN2 COPG2 CTR9 LARP7 BRIP1 ADCY2 FBXL2 PTPRZ1 KCNC3 TMPRSS11D FOXO3 SMARCC2 PTPRG PHACTR1 BTBD10 EPHB3 NOBOX PLB1 SCN5A BCAS3 CD1B VAV1 IQGAP1 CATSPERT LHFPL6 SLC9C1 UNC5D CYP4A11 WASHC4 FRMPD2 GNG2 SNX24 ADAMTS3 AP3B1 IYD SBF2 RSPO3 EIF4G3 TMEM158 TMEM97 ATP8A2 TBC1D5 MAP3K5 OR52E2 LSM2 MRC2 MATN3 CFAP61 B3GNT6 SERPINB4 DGKB MAP2K5 ZNF76 RETREG1 SAMD5 PRAME DENND5B CELF4 MANEA CRTAP PNP POPDC3 TLCD3A IGLL1 MARCHF3 DDX3Y ANKS1B CRB1 LRP3 CYP46A1 PDCD2 ASB4 EVC CSMD3 PTPRQ OR5D14 TAF1A KIT XYLT1 PDE5A ITPK1 DGKE SIRPB1 GML CYB5R4 MTMR9 CTNNA3 ITLN2 PPP2R2C ENAH PSTPIP1 NSG1 DDX3X CLDN16 GBP6 RGS6 SH2D4A PRG3 ANKRD60 KRT6B ADARB2 SLC25A21 PLPPR1 ZFP37 FIS1 SCMH1 C7 CCDC14 EPB41L4A CD1D SHLD1 GATAD2A NDUFAF2 ICA1 RAPGEF5 PLA2G2A AFF2 KIF16B FAM169A CAPRIN2 SDHAF3 MAGI3 SLC36A4 CARMIL3 CCDC91 SCN1B PIKFYVE EMP2 SH2D4B ACSL3 IMMP2L SIL1 SCART1 ZNF383 CDH10 SLC28A1 CLEC6A ZMAT4 RNF122 WDPCP KIR3DS1 HPCAL1 TRAM2 SET COL26A1 SCP2 KIF19 FAT3 DOCK11 RBM20
